Source: Rummagene, which extracts columns of genes from supplementary tables. Genes are given as human symbols even where the study used another organism, and not in the table's order.

Genes (8): GAPDH, IL10, MFN1, TFAM, NRF1, PHB2, IL6, OPA1
Column: MCO2-4-e448-s001.docx-2-Gene
Caption: patients (patient, n = 102) were analyzed, and they showed separate clustering patterns (Figure **S1A**)  Supporting information  Click here for additional data file

Paper: PMC10701464
